Paper: PMC10866669
Source: Rummagene, which extracts columns of genes from supplementary tables. Genes are given as human symbols even where the study used another organism, and not in the table's order.

Column: jci-134-172963-s270.xlsx-Table_S1-Unnamed_25; jci-134-172963-s270.xlsx-Table_S1-Unnamed_26
Genes (24): ITCH, EIF6, PROCR, TP53INP2, ACSS2, UQCC1, MYH7B, CNBD2, DYNLRB1, NCOA6, SACK1C, GGT7, ASIP, AHCY, SPAG4, MAP1LC3A, GSS, CEP250, MMP24, EDEM2, MMP24OS, CPNE1, PIGU, TRPC4AP

Column: jci-134-172963-s273.xlsx-Fig_7A-Unnamed_0
Genes (10): NR1H3, ACACB, PLIN2, PLIN5, ACLY, SREBF1, SCAP, FASN, ACSS2, NR1H4

Column: jci-134-172963-s273.xlsx-Fig_7B-Unnamed_1
Genes (9): ACLY, ACSS2, PLIN2, FASN, NR1H3, PLIN5, ACACB, SREBF1, NR1H4
